Paper: PMC5998603
Source: Rummagene, which extracts columns of genes from supplementary tables. Genes are given as human symbols even where the study used another organism, and not in the table's order.

Column: mmc2.xlsx-S1A_Combined_peaks_100bps-Unnamed_14
Caption: See also Figure S2 and **Tables S4**  Table S4. List of Promoter Regions Co-bound within a 100 bp Window by PLAG1-S and USF2, Related to Figure 6
Genes (1097): AACS ABCB6 ABRACL ACAD9 ACAP2 ACCS ACOT11 ACOX1 ACOX2 ACOX3 ACTB ADAM10 ADAMTS2 ADAMTS6 ADCK1 ADISSP ADNP ADRA2C AEN AFF4 AFG3L2 AGTRAP AHCYL2 AIF1L AKAP1 AKAP10 AKR1A1 ALDH3A2 ALG1 AMMECR1L ANAPC13 ANAPC5 ANG ANGEL1 ANKRD12 ANKRD53 ANKS3 ANLN ANXA6 AP1S2 AP4M1 AP5Z1 APBB1 APC APEX1 APOBEC3A ARAP1 ARF1 ARFGEF2 ARHGAP12 ARHGAP23 ARHGAP4 ARHGAP45 ARHGEF10 ARHGEF16 ARHGEF19 ARHGEF25 ARHGEF3 ARID1A ARMC9 ARMCX3 ARMCX6 ARRDC2 ARVCF ARX ASAH1 ATG14 ATG2B ATG3 ATG5 ATIC ATOSA ATOSB ATP2C2 ATP6V0D1 ATP6V0E1 ATP6V0E2 ATP6V1C1 ATP6V1E1 ATP6V1G1 ATP6V1H ATP7B ATP8B3 ATXN3 B4GALNT4 BAG1 BAIAP2L1 BATF3 BAX BCAS3 BCL2 BCL6 BCL7C BCOR BDH1 BEGAIN BEND3 BEX2 BEX4 BHLHE41 BICD2 BIRC7 BMPR1B BNIP3L BORCS6 BRCA2 BRD2 BSG BTBD7 C10orf53 C12orf76 C16orf95 C19orf47 C1QTNF5 C1QTNF8 C1orf167 C1orf216 C3orf18 C7orf25 C9orf85 CA5A CABP1 CABP2 CACFD1 CACNA1B CACNA1H CACUL1 CACYBP CAD CANX CAPN10 CAST CASTOR2 CBARP CBFA2T2 CBR1 CBX6 CBX7 CBX8 CC2D1B CC2D2A CCDC125 CCDC188 CCDC32 CCDC61 CCDC88C CCDC9 CCND1 CCND2 CCNE1 CCNT1 CCNYL1 CD248 CD2BP2 CD300A CD300LB CD37 CD46 CDC25C CDC42 CDC42EP3 CDCA4 CDK20 CDK5R1 CDK7 CDKN2AIP CEACAM16 CELF5 CENPM CEP162 CERS4 CFAP74 CFDP1 CFL2 CGN CHAF1A CHD6 CHLSN CHRNA7 CHST1 CHSY1 CIAO2A CIB3 CIC CIZ1 CKM CKMT1A CLCN7 CLEC2L CLK2 CLK4 CLN3 CLN6 CLPSL2 CLUH CNIH3 CNOT4 COA7 COL16A1 COL6A1 COLEC11 COLGALT1 COMMD4 COMMD5 COMMD8 COMMD9 COMT COPS7A CORO7-PAM16 COTL1 CPLX3 CPNE9 CPT1A CROCC CRY1 CSF2 CSTB CTBP2 CTDSP2 CTNS CTSB CTSD CTSF CUL4B CUX1 CXXC5 CYB5B D2HGDH DAZAP1 DBP DBX1 DCAF11 DCK DCTN4 DDI2 DDIT4 DDX5 DDX54 DDX55 DELE1 DEPDC1 DEPDC7 DFFA DGCR6L DGKH DGKQ DHCR7 DHDDS DHRS12 DHRS9 DHX35 DIAPH1 DIMT1 DNAAF5 DNAJB6 DNAJC16 DNMT3A DNPH1 DOCK6 DOHH DPP7 DUSP1 DUSP7 DVL2 DYM DYRK1A DYRK3 EARS2 EBP EEF1B2 EEF2 EFEMP2 EFTUD2 EGFL7 EIF1 EIF3A EIF3B EIF4E EIF4EBP3 EIF5 EIF5A2 ELAPOR1 ELAVL3 ELF4 ELK1 EMC2 EML4 EN2 ENOPH1 ENPP7 EP400 EPB41 EPB41L4B EPC1 EPHB4 EPOP ERP29 ESF1 ESM1 ETS2 EXOC1 EYA2 FAABTP FAHD1 FAM114A1 FAM114A2 FAM174B FAM241A FAM78A FBXL2 FBXL5 FBXO33 FBXO46 FBXW4 FCGR2A FDX2 FEM1A FEN1 FER FGF21 FGGY FHAD1 FIBCD1 FIS1 FNDC3A FNIP1 FOSB FOXK1 FOXK2 FOXO3 FOXRED2 FRG2 FSCN1 FTCD FUBP3 FUCA2 FUNDC2 G6PC3 GAA GABARAP GALK1 GALNT11 GALNT2 GALT GAPDH GAPVD1 GARS1 GATA5 GBA1 GBX2 GCLC GET3 GGA2 GID4 GK GLDC GLI2 GLMP GLYR1 GMFB GNAZ GNB1L GNL2 GNPDA1 GNS GOLGA6A GPIHBP1 GPR146 GPR176 GPR32 GPR4 GPRASP1 GPRASP3 GPS2 GPSM2 GPX6 GRHPR GRIP2 GRPEL1 GRPEL2 GSC2 GSN GSPT1 GTF2H1 GTF2IRD1 GTF3A GYG1 GZF1 H2AC8 H3-3B HACL2 HAPSTR1 HCFC2 HDAC5 HEMK2 HES4 HFM1 HINFP HIPK4 HLF HMCN2 HMGCL HNRNPA2B1 HNRNPD HNRNPF HNRNPH2 HNRNPH3 HNRNPL HOOK2 HOXA1 HOXB6 HOXC10 HOXC13 HOXC9 HOXD1 HPS1 HPS3 HRC HSBP1 HSDL1 HSPB7 HSPBAP1 HSPG2 ICAM2 ICAM5 IDUA IER3 IER5 IFNL4 IFT81 IGLL5 IGSF9 IL12RB1 IL2RB IL34 INF2 INSIG1 INTS6L INTU IQSEC1 ISOC2 ITGB1 JADE1 JARID2 JMJD8 JMY JUN JUNB JUND KANK2 KAT6A KAZN KCNB1 KCNH4 KCNJ18 KCNJ4 KCNK5 KCNN1 KCTD20 KDM6A KHK KHSRP KIAA0513 KIF23 KIFC2 KLC2 KLF10 KLF15 KLF16 KLF4 KLF6 KLHL12 KLHL21 KLHL36 KLLN KMT2D KPNA3 KREMEN2 LACTB2 LAMC3 LAMP1 LAMTOR1 LAMTOR4 LAP3 LASP1 LCN12 LCN15 LIN7B LINGO1 LMNB1 LMX1B LNPK LOC102723553 LOC124900467 LONP1 LRP2 LRPPRC LRRC37A3 LRRC37B LRRC8A LRRC8D LUZP1 LZTFL1 LZTS2 M6PR MAEA MAGI3 MAN1C1 MAP1S MAP2K3 MAP3K12 MAPK1 MAPK12 MAPK8 MAPKAPK3 MAPRE1 MAPRE2 MARCHF8 MAST3 MAT2A MBTD1 MCCC1 MCCC2 MCF2L MCM2 MCM5 MCOLN1 MCRIP2 MCUR1 MED13 MED28 MEF2D MEGF9 MEOX1 MEPCE METAP1D MEX3D MFSD11 MGA MGARP MGAT3 MICALL2 MICOS13 MIDEAS MINDY2 MIPEP MLKL MLX MMAB MMEL1 MMS19 MPC1 MRPL15 MRPS10 MRTFA MSH4 MSI2 MTCH1 MTCH2 MTDH MTHFD2 MTM1 MTPN MTSS2 MXD3 MYEOV MYH14 MYO18A MYRF NAA60 NACC2 NADK NAPA NAPRT NATD1 NCBP1 NCOR2 NDE1 NEDD4 NEMP1 NET1 NEU1 NEURL2 NFIC NFKBIA NFX1 NID1 NISCH NKAIN1 NKX1-1 NMNAT3 NNT NOL8 NOP10 NOP14 NOS3 NOTUM NPIPA5 NPIPA7 NPIPB6 NPL NPTX2 NR1D1 NR1D2 NR2F2 NR5A1 NRAS NRBF2 NSD1 NT5DC3 NTMT1 NUAK2 NUCLEOLIN NUDT14 NUDT9 NUMBL NUP188 ODAD1 OGDH OGDHL OPN1MW2 OSBP2 OSBPL1A OSBPL8 OSTM1 OTUD1 OTUD3 P2RX7 PACC1 PAICS PAK4 PANK4 PAQR7 PARP6 PARS2 PARVB PCGF2 PCK2 PDCD6 PDCD6IP PDE2A PDE8A PDK2 PDP1 PDP2 PDPR PDX1 PDXK PECR PER3 PES1 PET117 PGCKA1 PGK1 PHF20 PI4K2B PI4KA PIAS2 PIERCE1 PIK3R2 PIM2 PIP4K2C PIP4P1 PIP5K1A PKN1 PKN2 PLA2G12A PLA2G1B PLA2G6 PLAGL1 PLBD2 PLCG2 PLD6 PLIN2 PLK5 PLPP2 PLXND1 PNMA6A PNPLA7 PODXL POGK POGLUT1 POLR2H POP1 PPARGC1A PPARGC1B PPFIA4 PPFIBP2 PPM1F PPM1N PPP1R3B PPP2R2C PPT1 PRAM1 PRDM1 PRICKLE3 PRKAR1A PRKAR2B PRKCE PRKCSH PRMT1 PRMT3 PRORP PROS1 PROZ PRPF3 PRPSAP2 PRXL2A PSMB10 PTBP1 PTDSS2 PTOV1 PTP4A3 PTPN1 PTPRJ PTPRM PTPRS PUS1 PYCR2 QRFP QSOX2 QTGAL QTRT1 RAB11FIP4 RAB11FIP5 RAB21 RAB29 RAB31 RAB3A RAB3GAP2 RAB3IL1 RAD23A RAD50 RAD51D RAD9A RAI14 RAP1GAP RARA RASA3 RASA4 RASA4B RASSF5 RBM19 RBM38 RCBTB1 RCN3 RELB RELL1 RETREG2 RGL1 RGL2 RHBDF2 RHEBL1 RHNO1 RHOB RHOT1 RIMBP3 RIMOC1 RIN1 RLF RMC1 RMND1 RNASET2 RNF185 RNH1 RNMT RORA RP1L1 RPA1 RPIA RPP25 RPS24 RPS27 RRAGB RRAGC RSPH14 RSPO4 RUFY1 RUSC1 SACK1G SAE1 SARM1 SAXO5 SBNO2 SC5D SCARB1 SCPEP1 SCYL1 SDC3 SEC11C SEH1L SEMA6B SENP8 SEPTIN2 SEPTIN5 SERPINE1 SERTAD2 SETD6 SETMAR SEZ6L2 SFSWAP SFXN2 SFXN4 SGO1 SGTA SH2D3A SH2D6 SH3PXD2B SHANK2 SHC2 SHLD2 SIRAL1 SKAP2 SLC12A7 SLC13A3 SLC15A4 SLC19A1 SLC1A3 SLC22A31 SLC22A4 SLC25A31 SLC25A38 SLC25A40 SLC25A44 SLC25A46 SLC25A51 SLC25A6 SLC26A1 SLC26A2 SLC27A4 SLC29A1 SLC2A9 SLC31A2 SLC33A1 SLC34A1 SLC35B2 SLC35C1 SLC35D4 SLC35E3 SLC35F6 SLC36A1 SLC37A3 SLC38A2 SLC38A7 SLC39A1 SLC39A11 SLC3A2 SLC43A1 SLC43A3 SLC5A3 SLC60A2 SLC61A1 SLC9A5 SLFN5 SMAD3 SMCR8 SMUG1 SNRNP48 SNRPE SNX16 SNX2 SNX8 SNX9 SOCS2 SOD1 SOX7 SPAG9 SPATA2L SPATC1L SPEG SPG21 SPHK1 SPNS1 SPOCD1 SPPL2B SPRING1 SPRYD4 SPSB2 SPTLC2 SRBD1 SRC SRD5A1 SREBF1 SREK1 SRRM3 SRSF6 SRSF7 SS18L1 SSR1 SSU72 ST3GAL5 ST6GALNAC3 ST7 STAG3 STARD13 STAT5A STING1 STIP1 STK26 STK32C STMN1 STRBP STT3B STX2 STX6 SUB1 SUMF1 SUMO3 SUPT16H SWI5 SYBU SYN3 SYNCRIP SYNRG SYPL2 SYT12 SYT14 SYT5 TACC3 TAF12 TAF8 TAF9 TAPBP TAS1R2 TBC1D13 TBC1D17 TBC1D2 TBC1D20 TBC1D24 TBC1D8 TBCB TBCEL TBX1 TBX5 TCEAL1 TCEANC TCF25 TCF3 TDG TEF TENT5B TET1 TET3 TEX10 TEX28 THAP8 THNSL1 THOC2 THUMPD2 TICAM1 TIMELESS TIMM8A TIPE1 TLE3 TLE6 TLR5 TMCC1 TMED1 TMEM108 TMEM126B TMEM135 TMEM185B TMEM191C TMEM192 TMEM273 TMEM53 TMEM86A TNFRSF14 TNFRSF21 TNFRSF8 TNKS2 TNPO2 TOB1 TOGARAM2 TOP1 TPCN1 TPP1 TPRN TPSG1 TRAPPC2L TRAPPC8 TRIM11 TRIM25 TRIM28 TRIM44 TRIP6 TRMO TRMT6 TRPM7 TRPV3 TSEN2 TSGA10IP TSKS TSN TSNARE1 TSR2 TTC3 TTC8 TTYH3 TUBA1C TUBB TXLNA TXNL1 U2AF2 U2SURP UAP1 UBAC1 UBC UBE2V1 UBE4B UBXN1 UCP2 UFSP1 ULK3 UNC93B1 UNG UNKL UPF2 UQCC2 UQCC6 UQCRC2 URB2 USO1 USP17L10 USP9X UTP11 UTP14A UTP20 UVSSA VAT1 VCL VEGFB VGF VILL VIPR1 VPREB1 VPS11 VPS16 VPS26A VPS33A VPS37B VPS50 VPS8 WASHC2A WASHC2C WASHC5 WDR17 WDR6 WDR81 WDSUB1 WIPI1 WWP2 XPO1 XPR1 XRN2 YBX1 YJU2B YPEL1 YPEL2 ZBTB24 ZBTB25 ZBTB37 ZBTB38 ZC3H12D ZC3H15 ZCCHC2 ZDHHC7 ZFP36L2 ZFP91 ZFTRAF1 ZFYVE26 ZMYM3 ZMYM6 ZMYND8 ZNF207 ZNF263 ZNF280A ZNF280B ZNF292 ZNF316 ZNF318 ZNF367 ZNF428 ZNF469 ZNF507 ZNF512 ZNF611 ZNF706 ZNF750 ZNF771 ZNF775 ZNF789 ZNF84 ZNRF3 ZNRF4 ZSCAN20 ZSCAN5A

Column: mmc2.xlsx-S1A_Combined_peaks_100bps-Unnamed_15
Caption: See also Figure S2 and **Tables S4**  Table S4. List of Promoter Regions Co-bound within a 100 bp Window by PLAG1-S and USF2, Related to Figure 6
Genes (1097): AACS ABCB6 ABRACL ACAD9 ACAP2 ACCS ACOT11 ACOX1 ACOX2 ACOX3 ACTB ADAM10 ADAMTS2 ADAMTS6 ADCK1 ADISSP ADNP ADRA2C AEN AFF4 AFG3L2 AGTRAP AHCYL2 AIF1L AKAP1 AKAP10 AKR1A1 ALDH3A2 ALG1 AMMECR1L ANAPC13 ANAPC5 ANG ANGEL1 ANKRD12 ANKRD53 ANKS3 ANLN ANXA6 AP1S2 AP4M1 AP5Z1 APBB1 APC APEX1 APOBEC3A ARAP1 ARF1 ARFGEF2 ARHGAP12 ARHGAP23 ARHGAP4 ARHGAP45 ARHGEF10 ARHGEF16 ARHGEF19 ARHGEF25 ARHGEF3 ARID1A ARMC9 ARMCX3 ARMCX6 ARRDC2 ARVCF ARX ASAH1 ATG14 ATG2B ATG3 ATG5 ATIC ATOSA ATOSB ATP2C2 ATP6V0D1 ATP6V0E1 ATP6V0E2 ATP6V1C1 ATP6V1E1 ATP6V1G1 ATP6V1H ATP7B ATP8B3 ATXN3 B4GALNT4 BAG1 BAIAP2L1 BATF3 BAX BCAS3 BCL2 BCL6 BCL7C BCOR BDH1 BEGAIN BEND3 BEX2 BEX4 BHLHE41 BICD2 BIRC7 BMPR1B BNIP3L BORCS6 BRCA2 BRD2 BSG BTBD7 C10orf53 C12orf76 C16orf95 C19orf47 C1QTNF5 C1QTNF8 C1orf167 C1orf216 C3orf18 C7orf25 C9orf85 CA5A CABP1 CABP2 CACFD1 CACNA1B CACNA1H CACUL1 CACYBP CAD CANX CAPN10 CAST CASTOR2 CBARP CBFA2T2 CBR1 CBX6 CBX7 CBX8 CC2D1B CC2D2A CCDC125 CCDC188 CCDC32 CCDC61 CCDC88C CCDC9 CCND1 CCND2 CCNE1 CCNT1 CCNYL1 CD248 CD2BP2 CD300A CD300LB CD37 CD46 CDC25C CDC42 CDC42EP3 CDCA4 CDK20 CDK5R1 CDK7 CDKN2AIP CEACAM16 CELF5 CENPM CEP162 CERS4 CFAP74 CFDP1 CFL2 CGN CHAF1A CHD6 CHLSN CHRNA7 CHST1 CHSY1 CIAO2A CIB3 CIC CIZ1 CKM CKMT1A CLCN7 CLEC2L CLK2 CLK4 CLN3 CLN6 CLPSL2 CLUH CNIH3 CNOT4 COA7 COL16A1 COL6A1 COLEC11 COLGALT1 COMMD4 COMMD5 COMMD8 COMMD9 COMT COPS7A CORO7-PAM16 COTL1 CPLX3 CPNE9 CPT1A CROCC CRY1 CSF2 CSTB CTBP2 CTDSP2 CTNS CTSB CTSD CTSF CUL4B CUX1 CXXC5 CYB5B D2HGDH DAZAP1 DBP DBX1 DCAF11 DCK DCTN4 DDI2 DDIT4 DDX5 DDX54 DDX55 DELE1 DEPDC1 DEPDC7 DFFA DGCR6L DGKH DGKQ DHCR7 DHDDS DHRS12 DHRS9 DHX35 DIAPH1 DIMT1 DNAAF5 DNAJB6 DNAJC16 DNMT3A DNPH1 DOCK6 DOHH DPP7 DUSP1 DUSP7 DVL2 DYM DYRK1A DYRK3 EARS2 EBP EEF1B2 EEF2 EFEMP2 EFTUD2 EGFL7 EIF1 EIF3A EIF3B EIF4E EIF4EBP3 EIF5 EIF5A2 ELAPOR1 ELAVL3 ELF4 ELK1 EMC2 EML4 EN2 ENOPH1 ENPP7 EP400 EPB41 EPB41L4B EPC1 EPHB4 EPOP ERP29 ESF1 ESM1 ETS2 EXOC1 EYA2 FAABTP FAHD1 FAM114A1 FAM114A2 FAM174B FAM241A FAM78A FBXL2 FBXL5 FBXO33 FBXO46 FBXW4 FCGR2A FDX2 FEM1A FEN1 FER FGF21 FGGY FHAD1 FIBCD1 FIS1 FNDC3A FNIP1 FOSB FOXK1 FOXK2 FOXO3 FOXRED2 FRG2 FSCN1 FTCD FUBP3 FUCA2 FUNDC2 G6PC3 GAA GABARAP GALK1 GALNT11 GALNT2 GALT GAPDH GAPVD1 GATA5 GBA1 GBX2 GCLC GET3 GGA2 GID4 GK GLDC GLI2 GLMP GLYR1 GMFB GNAZ GNB1L GNL2 GNPDA1 GNS GOLGA6A GPIHBP1 GPR146 GPR176 GPR32 GPR4 GPRASP1 GPRASP3 GPS2 GPSM2 GPX6 GRHPR GRIP2 GRPEL1 GRPEL2 GSC2 GSN GSPT1 GTF2H1 GTF2IRD1 GTF3A GYG1 GZF1 H2AC18 H2AC8 H3-3B H3C2 HACL2 HAPSTR1 HCFC2 HDAC5 HEMK2 HES4 HFM1 HINFP HIPK4 HLF HMCN2 HMGCL HNRNPA2B1 HNRNPD HNRNPF HNRNPH2 HNRNPH3 HNRNPL HOOK2 HOXA1 HOXB6 HOXC10 HOXC13 HOXC9 HOXD1 HPS1 HPS3 HRC HSBP1 HSDL1 HSPB7 HSPBAP1 HSPG2 ICAM2 ICAM5 IDUA IER3 IER5 IFNL4 IFT81 IGLL5 IGSF9 IL12RB1 IL2RB IL34 INF2 INSIG1 INTS6L INTU IQSEC1 ISOC2 ITGB1 JADE1 JARID2 JMJD8 JMY JUN JUNB JUND KANK2 KAT6A KAZN KCNB1 KCNH4 KCNJ18 KCNJ4 KCNK5 KCNN1 KCTD20 KDM6A KHK KHSRP KIAA0513 KIF23 KIFC2 KLC2 KLF10 KLF15 KLF16 KLF4 KLF6 KLHL12 KLHL21 KLHL36 KLLN KMT2D KPNA3 KREMEN2 LACTB2 LAMC3 LAMP1 LAMTOR1 LAMTOR4 LAP3 LASP1 LCN12 LCN15 LIN7B LINGO1 LMNB1 LMX1B LNPK LONP1 LRP2 LRPPRC LRRC37A3 LRRC37B LRRC8A LRRC8D LUZP1 LZTFL1 LZTS2 M6PR MAEA MAGI3 MAN1C1 MAP1S MAP2K3 MAP3K12 MAPK1 MAPK12 MAPK8 MAPKAPK3 MAPRE1 MAPRE2 MARCHF8 MAST3 MAT2A MBTD1 MCCC1 MCCC2 MCF2L MCM2 MCM5 MCOLN1 MCRIP2 MCUR1 MED13 MED28 MEF2D MEGF9 MEOX1 MEPCE METAP1D MEX3D MFSD11 MGA MGARP MGAT3 MICALL2 MICOS13 MIDEAS MINDY2 MIPEP MLKL MLX MMAB MMEL1 MMS19 MPC1 MRPL15 MRPS10 MRTFA MSH4 MSI2 MTCH1 MTCH2 MTDH MTHFD2 MTM1 MTPN MTSS2 MXD3 MYEOV MYH14 MYO18A MYRF NAA60 NACC2 NADK NAPA NAPRT NATD1 NCBP1 NCOR2 NEDD4 NEMP1 NET1 NEU1 NEURL2 NFIC NFKBIA NFX1 NID1 NISCH NKAIN1 NKPD1 NKX1-1 NMNAT3 NNT NOL8 NOMO2 NOP10 NOP14 NOS3 NOTUM NPIPA5 NPIPA7 NPIPB3 NPIPB6 NPL NPTX2 NR1D1 NR1D2 NR2F2 NR5A1 NRAS NRBF2 NSD1 NT5DC3 NTMT1 NUAK2 NUCLEOLIN NUDT14 NUDT9 NUMBL NUP188 ODAD1 OGDH OGDHL OPN1MW2 OSBP2 OSBPL1A OSBPL8 OSTM1 OTUD1 OTUD3 P2RX7 PACC1 PAICS PAK4 PANK4 PAQR7 PARP6 PARS2 PARVB PCGF2 PCK2 PDCD6 PDCD6IP PDE2A PDE8A PDK2 PDP1 PDP2 PDPR PDX1 PDXK PECR PER3 PES1 PET117 PGCKA1 PGK1 PHF20 PI4K2B PI4KA PIAS2 PIERCE1 PIK3R2 PIM2 PIP4K2C PIP4P1 PIP5K1A PKN1 PKN2 PLA2G12A PLA2G1B PLA2G6 PLAGL1 PLBD2 PLCG2 PLD6 PLIN2 PLK5 PLPP2 PLXND1 PNMA6A PNPLA7 PODXL POGK POGLUT1 POLR2H POLR2J3 POP1 POTEA PPARGC1A PPARGC1B PPFIA4 PPFIBP2 PPM1F PPM1N PPP1R3B PPP2R2C PPT1 PRAM1 PRDM1 PRICKLE3 PRKAR1A PRKAR2B PRKCE PRKCSH PRMT1 PRMT3 PRORP PROS1 PROZ PRPF3 PRPSAP2 PRXL2A PSMB10 PTBP1 PTDSS2 PTOV1 PTP4A3 PTPN1 PTPRJ PTPRM PTPRS PUS1 PYCR2 QRFP QSOX2 QTGAL QTRT1 RAB11FIP4 RAB11FIP5 RAB21 RAB29 RAB31 RAB3A RAB3GAP2 RAB3IL1 RAD23A RAD50 RAD51D RAD9A RAI14 RAP1GAP RARA RASA3 RASA4 RASA4B RASSF5 RBM19 RBM38 RCBTB1 RCN3 RELB RELL1 RETREG2 RGL1 RGL2 RHBDF2 RHEBL1 RHNO1 RHOB RHOT1 RIMBP3 RIMOC1 RIN1 RLF RMC1 RMND1 RNASET2 RNF185 RNH1 RNMT RORA RP1L1 RPA1 RPIA RPP25 RPS24 RPS27 RRAGB RRAGC RSPH14 RSPO4 RUFY1 RUSC1 SACK1G SAE1 SARM1 SAXO5 SBNO2 SC5D SCARB1 SCPEP1 SCYL1 SDC3 SEC11C SEH1L SEMA6B SENP8 SEPTIN5 SERPINE1 SERTAD2 SETD6 SETMAR SEZ6L2 SFSWAP SFXN2 SFXN4 SGO1 SGTA SH2D3A SH2D6 SH3PXD2B SHANK2 SHC2 SHLD2 SIRAL1 SKAP2 SLC12A7 SLC13A3 SLC15A4 SLC19A1 SLC1A3 SLC22A31 SLC22A4 SLC25A31 SLC25A38 SLC25A40 SLC25A44 SLC25A46 SLC25A51 SLC25A6 SLC26A1 SLC26A2 SLC27A4 SLC29A1 SLC2A9 SLC31A2 SLC33A1 SLC34A1 SLC35B2 SLC35C1 SLC35D4 SLC35E3 SLC35F6 SLC36A1 SLC37A3 SLC38A2 SLC38A7 SLC39A1 SLC39A11 SLC3A2 SLC43A1 SLC43A3 SLC5A3 SLC60A2 SLC61A1 SLC9A5 SLFN5 SMAD3 SMCR8 SMUG1 SNRNP48 SNRPE SNX16 SNX2 SNX8 SNX9 SOCS2 SOD1 SOX7 SPAG9 SPATA2L SPATC1L SPG21 SPHK1 SPNS1 SPOCD1 SPPL2B SPRING1 SPRYD4 SPTLC2 SRBD1 SRC SRD5A1 SREBF1 SREK1 SRRM3 SRSF6 SRSF7 SS18L1 SSR1 SSU72 ST3GAL5 ST6GALNAC3 ST7 STAG3 STARD13 STAT5A STING1 STIP1 STK26 STK32C STMN1 STRBP STT3B STX2 STX6 SUB1 SUMF1 SUMO3 SUPT16H SWI5 SYBU SYN3 SYNCRIP SYNRG SYPL2 SYT12 SYT14 SYT5 TACC3 TAF12 TAF8 TAF9 TAPBP TAS1R2 TBC1D13 TBC1D17 TBC1D2 TBC1D20 TBC1D24 TBC1D8 TBCB TBCE TBCEL TBX1 TBX5 TCEAL1 TCEANC TCF25 TCF3 TDG TEF TENT5B TET1 TET3 TEX10 TEX28 THAP8 THNSL1 THOC2 THUMPD2 TICAM1 TIMELESS TIMM8A TIPE1 TLE3 TLE6 TLR5 TMCC1 TMED1 TMEM108 TMEM126B TMEM135 TMEM185B TMEM191C TMEM192 TMEM247 TMEM273 TMEM53 TMEM86A TNFRSF14 TNFRSF21 TNFRSF8 TNKS2 TNPO2 TOB1 TOGARAM2 TOP1 TPCN1 TPP1 TPRN TPSG1 TRAPPC2L TRAPPC8 TRIM25 TRIM28 TRIM44 TRIP6 TRMO TRMT6 TRPM7 TRPV3 TSEN2 TSGA10IP TSKS TSN TSNARE1 TSR2 TTC3 TTC8 TTYH3 TUBA1C TUBB TXLNA TXNL1 U2AF2 U2SURP UAP1 UBAC1 UBC UBE2V1 UBE4B UBXN1 UCP2 UFSP1 ULK3 UNC93B1 UNG UNKL UPF2 UQCC2 UQCC6 UQCRC2 URB2 USO1 USP17L10 USP9X UTP11 UTP14A UTP20 UVSSA VAT1 VCL VEGFB VGF VILL VIPR1 VPREB1 VPS11 VPS16 VPS26A VPS33A VPS37B VPS50 VPS8 WASHC2A WASHC2C WASHC5 WDR17 WDR6 WDR81 WDSUB1 WIPI1 WWP2 XPO1 XPR1 XRN2 YBX1 YJU2B YPEL1 YPEL2 ZBTB24 ZBTB25 ZBTB37 ZBTB38 ZC3H12D ZC3H15 ZCCHC2 ZDHHC7 ZFP36L2 ZFP91 ZFTRAF1 ZFYVE26 ZMYM3 ZMYM6 ZMYND8 ZNF263 ZNF280A ZNF280B ZNF292 ZNF316 ZNF318 ZNF367 ZNF428 ZNF469 ZNF507 ZNF512 ZNF611 ZNF706 ZNF750 ZNF771 ZNF775 ZNF789 ZNF84 ZNRF3 ZNRF4 ZSCAN20 ZSCAN5A
